Paper: PMC12744851 (part 1 of 2)
Gene lists read by software from the paper's tables and supplementary files (Rummagene). Names were converted to human gene symbols, whatever the organism studied; row order is not kept.

Column: mmc2.xlsx-Marmoset_ES_ntES_WT_FC2_up-Geneid
Genes (1189): A2M, ABCA1, ABCA10, ABCA5, ABCB1, ABCB4, ABCC11, ABI3, ABRA, ABTB2, ACKR3, ACKR4, ACOX2, ACTA2, ACTC1, ACVRL1, ADAM12, ADAM7, ADAMTS1, ADAMTS10, ADAMTS13, ADAMTS18, ADAMTS3, ADAMTS6, ADAMTS9, ADCY10, ADGRA2, ADGRB3, ADGRE1, ADGRF1, ADGRF5, ADGRG1, ADGRL3, ADGRL4, ADM2, ADRB2, ADTRP, AGPAT3, AGR2, AGTR1, AGXT, AGXT2, AHNAK, AKAP11, AKR1C1, ALCAM, ALDH1A1, ALDH5A1, ALDH8A1, ALOX5AP, ALPP, ALX1, ALX4, AMH, ANG, ANGPT1, ANGPT2, ANGPTL2, ANGPTL5, ANGPTL7, ANKAR, ANKDD1B, ANKFN1, ANKMY2, ANKRD1, ANKRD29, ANKRD44, ANKRD53, ANKRD7, ANO1, ANTXR2, ANXA2R, ANXA4, ANXA6, AOC1, AOX1, APBB1IP, APLNR, APOA1, APOA4, APOBEC2, APOC1, APOL6, AQP10, ARAP2, ARHGAP24, ARHGAP27, ARHGAP31, ARHGAP40, ARHGDIB, ARHGDIG, ARHGEF2, ARHGEF3, ARID5B, ARPC1B, ARPIN, ARRB1, ARSB, ARSJ, ASB16, ASIC2, ASPA, ASXL3, ATF3, ATP6V0D2, ATP6V1C2, AVPR1A, BAHCC1, BATF, BATF3, BCAR3, BCL7C, BCO1, BDKRB2, BEAN1, BEND6, BHLHE41, BICC1, BLVRA, BMI1, BMP10, BMP2, BMP5, BMP6, BMPER, BNC2, BOC, BPIFB3, BST1, C1QTNF3, C1QTNF6, C21orf140, C3AR1, C5AR2, CA12, CA2, CAB39L, CADM2, CALB1, CALCB, CALCRL, CALHM1, CALHM5, CALML4, CAMK1G, CAMK2B, CAMK2N1, CAP2, CAPNS2, CAVIN2, CCBE1, CCDC110, CCDC141, CCDC152, CCDC188, CCDC198, CCDC3, CCDC68, CCDC80, CCDC85A, CCDC92, CCL13, CCL15, CCL2, CCL20, CCL7, CCL8, CCN4, CCNG2, CCR8, CCRL2, CD200R1, CD226, CD24, CD248, CD34, CD3D, CD44, CD47, CD55, CD59, CD93, CDC42EP3, CDH10, CDH11, CDH12, CDH2, CDH5, CDH6, CDK15, CDK6, CDKL1, CDKL3, CDKN1C, CDKN2A, CDSN, CDX2, CEBPD, CELA3B, CEP126, CERS3, CGA, CHD7, CHRM1, CHRM3, CHRM5, CHST3, CIMAP1B, CIMIP2A, CISH, CLDN1, CLDN18, CLEC12A, CLEC19A, CLEC1A, CLEC20A, CLEC2B, CLIC5, CLRN2, CLSTN2, CLVS1, CLVS2, CMKLR1, CNGB3, CNIH3, CNKSR3, CNR2, CNTFR, CNTN1, CNTNAP1, COL13A1, COL1A2, COL20A1, COL24A1, COL3A1, COL5A1, COL8A1, COLEC10, COLEC12, COLQ, COMMD3, CPA4, CPA5, CPA6, CPE, CPEB2, CPNE9, CPO, CPT1A, CRABP2, CRB2, CREB5, CRHBP, CRISPLD2, CRYAB, CSF1, CSF3R, CSGALNACT1, CSRP3, CTF1, CTXN2, CXCL10, CXCL14, CXCR1, CXCR2, CYP19A1, CYP2C8, CYP2J2, CYTIP, CYTL1, DACT3, DAND5, DBH, DCAF10, DCAF4L1, DCAF5, DCDC2, DCDC2C, DCLRE1C, DCN, DDC, DDR2, DEGS1, DENND1B, DENND2D, DIPK2A, DIRAS2, DIRAS3, DKK1, DLC1, DLK2, DLX1, DLX5, DLX6, DNAH10, DOK4, DPEP1, DPF3, DPY19L2, DPYD, DRC11, DSC2, DSE, DSEL, DSG4, DYNC1I1, DYSF, EBF3, ECI2, ECSCR, EDAR, EDDM3B, EDIL3, EDN1, EDNRA, EDNRB, EEA1, EFCAB8, EFEMP1, EFEMP2, EFHD1, EFNA5, EFNB2, EGFL7, EGFLAM, EGFR, EIF5A2, ELOVL7, EMCN, EMP1, EN1, ENDOD1, ENOX1, ENPP2, EPAS1, EPHA3, EPM2AIP1, EPOP, ERAP2, ERG, ERICH2, ERN2, ERP27, ESM1, EVI2A, EXT1, EYA1, F2R, F2RL2, F3, F5, FAM110D, FAM163B, FAM171A1, FAM209B, FAT3, FAT4, FBN1, FBN2, FBXO32, FBXO43, FBXO47, FCGR1A, FCRL6, FEZ1, FGA, FGF10, FGF21, FGF7, FGFBP1, FGFBP2, FHL5, FIBIN, FIGNL2, FILIP1L, FKBP7, FLI1, FLNC, FLRT2, FLRT3, FN1, FNDC9, FOLR2, FOXA1, FOXA2, FOXC2, FOXD2, FOXE1, FOXF1, FOXI3, FOXK1, FOXP1, FPR2, FREM1, FRMD4B, FRZB, FSCN3, FSD1L, FST, FUCA2, FUT4, FXYD4, G0S2, GABRA2, GABRP, GALNT17, GALNT5, GALNTL5, GALP, GARIN4, GAS1, GAS2L2, GASK1B, GAST, GATA2, GATA3, GATA6, GATM, GBA3, GBP5, GC, GCSAM, GDA, GDF15, GDF6, GDF7, GDPD3, GFPT2, GFRA1, GHR, GIMAP2, GJA3, GJA5, GKN1, GLDN, GLIPR1, GLIPR1L1, GLIS3, GLP2R, GLYAT, GLYATL3, GNAT3, GNE, GNG12, GNG8, GNGT2, GNRH1, GPBAR1, GPC5, GPC6, GPR12, GPR142, GPR146, GPR149, GPR155, GPR161, GPR20, GPR4, GPR55, GPR84, GPRC5A, GPX6, GPX7, GRAP2, GREB1L, GREM2, GRK5, GRM7, GSG1, GSG1L2, GSTZ1, GXYLT1, H1-0, HABP2, HAND1, HAND2, HAPLN1, HAS2, HCFC2, HCLS1, HDC, HECW2, HEG1, HEPHL1, HERC6, HEY2, HGD, HGF, HIC1, HLX, HMGA2, HNF1B, HNF4A, HOGA1, HOXA1, HOXA10, HOXA11, HOXA13, HOXA2, HOXA3, HOXA4, HOXA5, HOXA6, HOXA7, HOXA9, HOXB1, HOXB2, HOXB3, HOXB4, HOXB5, HOXB6, HOXB7, HOXB8, HOXB9, HOXC10, HOXC11, HOXC4, HOXC5, HOXC6, HOXC8, HOXC9, HOXD10, HOXD11, HOXD12, HOXD13, HOXD3, HOXD4, HOXD8, HOXD9, HPGD, HRCT1, HS3ST3A1, HSD11B1, HSD17B11, HSPA12A, HTR1B, HTR4, HYCC1, ICOS, IFI6, IFIT3, IFITM10, IFITM5, IFNG, IGDCC4, IGF2, IGFBP5, IGSF5, IL11RA, IL17RC, IL17RE, IL17REL, IL1RAP, IL20RA, IL27, IL33, IL5RA, IL6, IL7R, IMPG2, INAFM1, INAFM2, INHBA, INKA1, INKA2, INMT, INSL6, INSYN1, IP6K3, IQCH, IRX1, IRX3, IRX4, ISL1, ITGA2, ITGA8, ITGA9, ITGAV, ITGB6, ITGB8, ITPR1, ITPRID2, ITPRIPL2, IVL, JAM2, JCAD, KAT2B, KCNH7, KCNIP1, KCNJ16, KCNJ3, KCNJ5, KCNK1, KCNMA1, KCNMB4, KCNQ5, KCNRG, KCTD1, KCTD12, KCTD21, KIAA0040, KIF26B, KIRREL3, KITLG, KLHL6, KLK14, KLK15, KLK6, KLRC2, KLRG1, KMT2E, KREMEN1, KRT14, KRT17, KRT24, KRT6A, KRT80, KY, LAMB1, LAMC1, LAPTM5, LBH, LCP2, LEF1, LGALS2, LGI3, LGR4, LHCGR, LHFPL2, LHX8, LHX9, LIFR, LIPG, LIPK, LIX1, LIX1L, LMCD1, LMF2, LMOD1, LMOD2, LNX1, LOXHD1, LPAR1, LPAR6, LPCAT2, LRMDA, LRP2, LRRC1, LRRC15, LRRC17, LRRC32, LRRC39, LRRC55, LRRC7, LRRC72, LRRD1, LRRN4, LRRN4CL, LSAMP, LSMEM2, LTK, LUM, LY9, LYL1, LYPD6, LYPD6B, MAB21L2, MAB21L3, MAF, MAN1A1, MANBA, MAP3K20, MAPK8IP2, MARCKS, MASP1, MBNL1, MBNL2, MBOAT4, MBP, MCC, MECOM, MEF2C, MEIS1, MEIS2, MFAP5, MGAM, MGLL, MGP, MICAL2, MIOX, MITF, MLIP, MLLT6, MMP1, MMP2, MMP28, MMRN1, MPPED2, MRGPRX2, MROH2A, MSI2, MSRB3, MSTN, MSX1, MT-CYB, MUC13, MUC22, MUSK, MXRA7, MYH1, MYH6, MYL3, MYL4, MYL7, MYO1H, MYO5B, MYORG, MYRF, MYRFL, NAAA, NAP1L5, NAV2, NAV3, NCAM1, NCF1, NDNF, NDST1, NFATC2, NFE2L2, NFIA, NFKB1, NGF, NID2, NINJ2, NKX2-1, NKX2-3, NKX2-5, NKX2-6, NKX3-1, NLGN1, NLRC5, NLRP14, NMBR, NMUR2, NOD1, NOSTRIN, NPAS2, NPBWR2, NPR2, NPR3, NPY, NPY1R, NPY2R, NPY5R, NR0B2, NR2E1, NR2F1, NR2F2, NRCAM, NRIP1, NRP1, NRP2, NSD2, NTNG1, NTRK1, NTS, NUDT4, NXPE4, NXPH2, NYAP2, OBI1, OBP2B, ODAM, OGFRL1, OLFML2B, OLR1, OPN1SW, OPN3, OR2T11, OSBPL6, OSR2, OVOL3, OXGR1, P2RY1, P2RY6, P3H2, PABPC4L, PAG1, PALLD, PALMD, PAMR1, PARP3, PAX2, PAX9, PCDH10, PCDH17, PCDH7, PCDHB11, PCDHB6, PCGF5, PCLAF, PCTP, PDCD1LG2, PDE11A, PDE3A, PDE3B, PDE4D, PDE6B, PDE7B, PDGFRA, PDIA2, PDK4, PDX1, PDZRN4, PEAR1, PFKP, PGC, PGLYRP3, PGLYRP4, PHLDA1, PHOX2A, PI15, PIK3IP1, PIK3R1, PIP4P2, PITX1, PITX2, PIWIL2, PKDCC, PKIB, PKNOX2, PLA1A, PLA2G12B, PLA2G2A, PLA2G4A, PLA2R1, PLAC8L1, PLAGL1, PLBD1, PLCB4, PLCL2, PLD5, PLEKHA6, PLEKHS1, PLET1, PLIN1, PLN, PLSCR4, PLVAP, PLXNA2, PMEL, PNOC, POGLUT3, POPDC1, POPDC2, POSTN, POU2AF1, POU3F2, PP2D1, PPARG, PPARGC1A, PPBP, PPIC, PPP1R3C, PPP1R3G, PRDM6, PRELP, PRL, PRLR, PROK2, PROKR1, PROM1, PROX1, PRR22, PRR9, PRRX1, PRSS54, PRTG, PSKH2, PTGIR, PTGIS, PTGR1, PTGS1, PTGS2, PTPRD, PTPRQ, PTPRZ1, PXDC1, PYGO1, QPCT, QRFP, RAB17, RAB27B, RAB42, RAI1, RAPGEF5, RASGRF1, RASGRP3, RASSF8, RB1, RBM24, RBMS3, RBP7, RCN3, RDH16, RFTN1, RFTN2, RFX4, RGCC, RGL1, RHBDF2, RHOJ, RHPN2, RNASE1, RNASE10, RNASE4, RNASE6, RNF152, RNF217, RNF43, ROBO2, ROBO4, RPGRIP1, RPP14, RSPO3, RSPO4, RTP4, RUFY4, RUNDC3B, RUNX1, RUNX2, RXFP4, S100A14, S100A5, S1PR1, SACK1A, SACS, SALL1, SATB1, SATB2, SCARF2, SCIN, SCML4, SCN11A, SCRT1, SCUBE3, SDC2, SELENOP, SEMA3A, SEMA3D, SEMA3E, SEMA6D, SENP7, SERPINA1, SERPINA11, SERPINE1, SETBP1, SETD7, SEZ6L, SFMBT2, SFTPB, SGCD, SGMS1, SGPP2, SH2D6, SHANK3, SHD, SHOX2, SHTN1, SIAE, SKIDA1, SLA, SLC10A4, SLC12A3, SLC14A1, SLC15A5, SLC16A4, SLC17A9, SLC1A1, SLC22A14, SLC24A3, SLC25A34, SLC25A45, SLC25A48, SLC26A4, SLC27A2, SLC28A2, SLC2A2, SLC35G1, SLC38A8, SLC39A5, SLC40A1, SLC43A1, SLC4A1, SLC4A4, SLC52A1, SLC5A12, SLC6A15, SLC7A8, SLC9A9, SLCO2A1, SLCO4C1, SLIT2, SLIT3, SLPI, SMCO3, SMOC2, SMYD1, SNAI2, SNAP25, SNCAIP, SNX10, SNX31, SOCS1, SORBS2, SORCS1, SOST, SOX17, SOX18, SOX5, SOX6, SOX7, SP100, SP5, SPATA46, SPDYC, SPHKAP, SPON1, SPP1, SPX, SRGAP2, SSPN, ST3GAL3, ST6GALNAC5, ST8SIA1, ST8SIA4, STAB2, STC2, STEAP4, STK17A, STON1, STRC, STXBP6, STYXL2, SUGCT, SULF2, SULT1C2, SULT1E1, SUN2, SVEP1, SYBU, SYNDIG1L, SYNJ1, SYNPO, TACC1, TAFA2, TAL1, TANC1, TBC1D9, TBX15, TBX2, TBX20, TBX5, TCF21, TCF4, TCIM, TEK, TEX15, TEX19, TEX35, TFAP2A, TFEB, TFPI, TG, TGFB2, TGFBI, THBD, THRB, THSD4, TIE1, TIMP3, TIRAP, TLR4, TLR5, TMEFF2, TMEM100, TMEM156, TMEM204, TMEM212, TMEM213, TMEM229A, TMEM232, TMEM247, TMEM26, TMEM263, TMEM51, TMEM64, TMTC2, TNC, TNFAIP6, TNFRSF11B, TNFRSF19, TNFRSF4, TNFSF10, TNIP3, TNNI1, TNS1, TPD52, TPH2, TRADD, TREML1, TRIL, TRIM29, TRIM55, TRPA1, TRPM8, TRPS1, TRPV6, TSHZ1, TSHZ2, TSLP, TSPAN8, TSPO2, TSSK6, TTN, TWIST1, TWSG1, TYMP, UBA7, UBASH3B, UBE2L5, UBXN2A, UNC5C, UNC5CL, UNC80, UPP1, USP24, USP3, UST, UTRN, VASN, VCAM1, VCAN, VDR, VEGFA, VGF, VIM, VIPR2, VIT, VLDLR, VSIG10L2, VSIG8, VSNL1, VTCN1, VWA5A, VWC2, WDR72, WFDC1, WIPF1, WLS, WNT5A, WNT5B, WNT6, WNT8A, WNT9B, XYLB, YAF2, YPEL2, ZBTB10, ZC2HC1B, ZCCHC3, ZEB1, ZEB2, ZFHX4, ZFPM2, ZHX2, ZNF366, ZNF385D, ZNF432, ZNF436, ZNF503, ZNF521, ZNF546, ZNF592, ZNF703, ZNF709, ZNF750, ZNF853, ZNF883

Column: mmc3.xlsx-Marmoset_EB_ntEB_WT_FC2_up-Geneid
Genes (1910): A1CF, ABCA1, ABCA6, ABCA8, ABCC8, ABCC9, ABHD12B, ABHD16B, ABI3BP, ABLIM3, ABRA, ACACB, ACADSB, ACCSL, ACKR1, ACKR2, ACKR5, ACOT12, ACRV1, ACSL5, ACSM2B, ACSM4, ACTA2, ACTC1, ACTG2, ACTN2, ACYP2, ADAD2, ADAM12, ADAM23, ADAM28, ADAM7, ADAMTS10, ADAMTS13, ADAMTS14, ADAMTS15, ADAMTS16, ADAMTS19, ADAMTS20, ADAMTS4, ADAMTS5, ADAMTS8, ADAMTS9, ADAMTSL1, ADAMTSL2, ADAMTSL3, ADCY3, ADCY4, ADGRB3, ADGRG6, ADGRG7, ADGRL4, ADH4, ADORA2B, ADORA3, ADRB1, ADRB2, ADRB3, AFP, AGR2, AGT, AGTR1, AGXT, AGXT2, AHR, AHRR, AHSP, AIG1, AIPL1, AJAP1, AK5, AK8, AKAP7, AKR1C1, AKR1C4, ALB, ALDH1A1, ALDH1A2, ALDH1B1, ALDH1L1, ALDH1L2, ALDH3A1, ALDH8A1, ALDOB, ALK, ALKAL1, ALKAL2, ALLC, ALOX5AP, ALPK2, ALX1, ALX4, AMBP, AMPD3, ANGPT1, ANGPT4, ANGPTL1, ANGPTL5, ANGPTL7, ANGPTL8, ANK2, ANKRD22, ANKRD29, ANKRD34B, ANKRD44, ANKRD45, ANKRD55, ANKRD66, ANKS1B, ANKS4B, ANO3, ANO5, ANXA10, ANXA13, ANXA2R, AOC1, AOX1, AP3B2, APBA2, APCDD1L, APH1B, APLNR, APOA1, APOA2, APOA4, APOA5, APOB, APOBEC2, APOC2, APOC3, APOH, APOLD1, AQP4, AQP5, AQP6, AREG, ARFGEF3, ARHGAP15, ARHGAP24, ARHGAP28, ARHGEF15, ARHGEF25, ARHGEF33, ARHGEF38, ARL4A, ARL5C, ARL9, ARMC12, ARMC2, ARMC3, ARMH4, ARNT2, ARPP21, ARSI, ARSJ, ASB2, ASB4, ASPA, ASPN, ASRGL1, ASTN2, ASXL3, ATG4C, ATOH8, ATP13A5, ATP1A3, ATP1B2, AUTS2, AXDND1, AZGP1, B3GALNT1, B3GALT2, B3GNT8, B3GNT9, BAALC, BAIAP2L2, BBOX1, BBS2, BCAS1, BCHE, BCL2A1, BDKRB1, BDKRB2, BECN2, BEND4, BEST1, BFSP1, BHMT2, BICC1, BICD1, BMP2, BMP3, BMPER, BMPR1B, BNC1, BOLL, BPIFB3, BRD9, BRINP2, BTBD19, BTC, BTLA, BTNL2, BTNL9, C1QL1, C1QTNF2, C1QTNF3, C1QTNF5, C1QTNF7, C1R, C1RL, C1S, C2, C2CD4C, C2CD4D, C3AR1, C4BPA, C4BPB, C5AR1, C6, C8A, C8B, CA13, CA4, CA5A, CABP1, CACNA1C, CACNA1G, CACNA1S, CACNA2D1, CACNA2D3, CACNB4, CACNG2, CADM2, CADM3, CALCRL, CALY, CAMK2A, CAMP, CAND2, CAPSL, CARD6, CARD8, CASQ2, CASR, CATIP, CAVIN2, CAVIN4, CBLN1, CBLN2, CBR1, CCDC141, CCDC152, CCDC159, CCDC178, CCDC182, CCDC185, CCDC190, CCDC54, CCDC88A, CCDC89, CCK, CCL14, CCL15, CCL21, CCM2L, CCN4, CCNA1, CCR1, CCR5, CCR8, CCR9, CD163, CD1D, CD200R1, CD28, CD34, CD36, CD4, CD40, CD69, CD83, CD84, CD8B, CD93, CD96, CDA, CDCA7L, CDH10, CDH15, CDH17, CDH18, CDH2, CDH20, CDH5, CDH6, CDH7, CDH8, CDHR2, CDK15, CDKL1, CDNF, CDO1, CDON, CDRT4, CEBPE, CEND1, CEP126, CERKL, CERS3, CES4A, CFAP251, CFAP54, CFAP77, CFB, CHIT1, CHL1, CHN1, CHODL, CHRDL2, CHRM2, CHRNA2, CHRNA3, CHRNA5, CHST1, CHST10, CHST13, CHST15, CHST2, CHST8, CHSY3, CILP, CIMAP1C, CIMAP1D, CISH, CKM, CLDN1, CLDN10, CLDN11, CLDN16, CLDN17, CLDN18, CLDN5, CLEC10A, CLEC14A, CLEC17A, CLEC1A, CLEC4E, CLEC5A, CLIP2, CLIP4, CLPSL2, CLRN2, CLSTN2, CLSTN3, CLUL1, CLXN, CMTM5, CMYA5, CNDP1, CNGA1, CNIH3, CNMD, CNR1, CNRIP1, CNTFR, CNTLN, CNTN3, CNTN4, CNTN6, CNTNAP2, CNTNAP4, CNTNAP5, COL14A1, COL1A2, COL21A1, COL22A1, COL23A1, COL24A1, COL27A1, COL3A1, COL5A1, COL5A2, COL5A3, COL6A3, COL6A5, COL6A6, COL9A1, COLEC10, COLEC11, COLEC12, CPA1, CPA2, CPA3, CPA5, CPA6, CPAMD8, CPB1, CPEB1, CPLX1, CPLX2, CPN1, CPN2, CPNE4, CPNE9, CPO, CPQ, CPT1C, CPVL, CRABP1, CREB3L3, CRISP1, CRISPLD1, CRMP1, CRTAM, CRYAA, CRYAB, CRYBB1, CRYBG3, CRYGC, CRYGD, CRYGN, CRYM, CSMD1, CSN3, CSNK1A1L, CSPG4, CSRNP3, CSRP3, CST11, CST4, CST5, CST9, CST9L, CSTL1, CTHRC1, CTLA4, CTNNA2, CTNNA3, CTNND2, CTSC, CTSE, CTSK, CTXND1, CUBN, CUX2, CUZD1, CXCL1, CXCL12, CXCL14, CXCL2, CXCL6, CXCL8, CXCR1, CXCR4, CXCR5, CYBRD1, CYGB, CYLC2, CYP2C18, CYP4F11, CYP7B1, CYSLTR2, CYTL1, CYYR1, DAAM2, DAB1, DACH1, DACT1, DAW1, DCC, DCDC2, DCHS2, DCLK1, DCLK2, DCN, DDIT4L, DDO, DEFB135, DENND2A, DES, DEUP1, DGKB, DGKG, DGKH, DIO2, DIO3, DIPK1A, DIRAS2, DIRAS3, DKK2, DLGAP1, DLK1, DLL4, DLX2, DMP1, DMRT3, DNAAF11, DNAH10, DNAJC18, DNALI1, DNASE2B, DNM3, DNTT, DOCK10, DOCK2, DOK5, DOK7, DPF1, DPP10, DPP4, DPP6, DPPA3, DPPA5, DPT, DPY19L2, DPYS, DRC1, DSCAM, DSCAML1, DTNA, DUOX1, DUOXA1, DUSP26, DYDC2, DYNLT4, DYTN, EAF2, EBF1, ECM1, ECM2, ECRG4, EDARADD, EDN2, EDNRA, EEF1A2, EFCAB5, EFEMP1, EFHB, EGR1, EGR3, EHBP1, EHBP1L1, EHD2, EIF4E3, ELAVL4, ELN, EMCN, EMILIN1, EMILIN2, EML1, EN1, ENAM, ENG, ENHO, ENPP2, ENPP4, ENTPD3, EPB41L1, EPB41L2, EPDR1, EPGN, EPHA5, EPHA7, EPOR, EPYC, EREG, ERG, ERICH3, ERICH4, ESR1, ETS1, ETV1, EVI2A, EVL, EVX1, EVX2, EXOC3L1, EYA1, EYA4, F10, F13A1, F13B, F2, F2RL2, FABP1, FABP4, FABP7, FADS6, FAM107A, FAM110D, FAM124B, FAM135B, FAM13C, FAM149A, FAM163A, FAM167B, FAM177B, FAM180B, FAM186A, FAM227B, FAM229B, FAP, FAS, FAT1, FAT3, FAT4, FBLL1, FBLN5, FBLN7, FBN2, FBN3, FBXL16, FBXO16, FBXO32, FBXO40, FBXO43, FCAMR, FCER1G, FCMR, FCRL2, FCRL3, FERMT3, FETUB, FGA, FGB, FGD2, FGD5, FGF18, FGF6, FGF7, FGF8, FGF9, FGFBP2, FGG, FGL1, FGL2, FILIP1, FILIP1L, FMN2, FNDC5, FOLR2, FOXA3, FOXF1, FOXF2, FOXL1, FOXL3, FOXN1, FOXQ1, FPGT, FPR3, FREM1, FRK, FRRS1L, FRY, FRZB, FSD1L, FSIP1, FSIP2, FSTL5, FTCDNL1, FUOM, FUT2, FXYD6, FYB2, FYN, FZD1, FZD10, G0S2, GABBR2, GABRA2, GABRB2, GABRG2, GABRG3, GAD1, GADL1, GALNT5, GALNTL6, GALP, GALR1, GAP43, GAPT, GAREM2, GARIN4, GAS2, GASK1B, GBA3, GC, GCG, GCK, GCSAML, GDA, GDAP1, GDF5, GDNF, GEM, GFPT2, GFRA2, GGT5, GHR, GIMAP1, GIMAP4, GIMAP6, GIMAP8, GIP, GIPC2, GJA3, GJA4, GLI2, GLP2R, GLT8D2, GMFG, GNB3, GNG11, GNG8, GNPDA1, GOLT1A, GPA33, GPBAR1, GPER1, GPM6A, GPNMB, GPR12, GPR139, GPR158, GPR162, GPR17, GPR171, GPR176, GPR183, GPR19, GPR20, GPR21, GPR22, GPR27, GPR37, GPR45, GPR63, GPR65, GPRC5A, GPRIN1, GPRIN3, GRAP, GRB14, GRIA1, GRIA4, GRID2, GRIK2, GRIK5, GRK4, GRM5, GRM7, GSC, GSDMA, GSG1, GSG1L, GSTZ1, GUCA1B, GUCA2B, GUCY1A1, GUCY1A2, GUCY2D, GXYLT2, GYPA, H1-5, HABP2, HAND2, HAO2, HAPLN3, HAS2, HBE1, HBM, HBZ, HCAR1, HCLS1, HCN1, HDAC9, HDGFL1, HDGFL3, HEBP2, HECTD2, HEPACAM, HEYL, HGD, HHATL, HHEX, HHIP, HHIPL2, HHLA1, HINT3, HKDC1, HLF, HLTF, HMGCS2, HNF1A, HNMT, HOGA1, HORMAD1, HOXA11, HOXA13, HOXA2, HOXB1, HOXC5, HOXC8, HOXD1, HOXD10, HOXD11, HOXD12, HOXD13, HOXD3, HOXD4, HOXD8, HOXD9, HP, HPCA, HPCAL4, HPD, HPGDS, HPX, HRH1, HS3ST1, HS3ST2, HS3ST5, HSD11B1, HSD17B13, HSD17B2, HSD17B3, HSPA12A, HSPA12B, HSPB2, HSPB3, HSPB6, HSPB7, HTR1E, HTR1F, HTR2A, HTR2B, HTR4, IBSP, ID4, IFIT1B, IFITM10, IGDCC4, IGFBP1, IGFBP4, IGFLR1, IGSF11, IHO1, IKBKE, IL12RB1, IL19, IL1A, IL1B, IL1R1, IL1R2, IL27RA, IL33, IL33R, IL36G, IL36R, IL7, ILDR1, IMPG1, IMPG2, INKA1, INMT, INPP1, INPP4B, INSL6, INSYN2B, IQCF3, IQSEC3, IRAG1, IRAG2, IRAK3, IRF5, IRX1, IRX3, IRX5, ISLR, ISLR2, ITGA11, ITGA2B, ITGA4, ITGA8, ITGAD, ITGBL1, ITIH3, ITLN1, ITLN2, ITPKB, IYD, JAKMIP1, JAKMIP2, JAM2, JAM3, JPH1, JPH4, KATNAL2, KCNA4, KCNA5, KCNAB1, KCNAB3, KCNB2, KCNF1, KCNG4, KCNH1, KCNH4, KCNH5, KCNH7, KCNJ16, KCNJ3, KCNK13, KCNK17, KCNK2, KCNK3, KCNMA1, KCNMB1, KCNMB2, KCNN1, KCNN2, KCNQ3, KCNQ5, KCP, KCTD12, KCTD16, KCTD8, KDM4E, KDR, KERA, KHDC3L, KIAA0408, KIF6, KIT, KITLG, KLF12, KLF14, KLF17, KLF2, KLHL1, KLHL10, KLHL14, KLHL3, KLHL31, KLHL41, KLHL5, KLK7, KLKB1, KLLN, KLRC2, KLRG1, KMO, KPNA7, KRT222, KY, L3MBTL4, LACRT, LAMA2, LAMA4, LAMC3, LAMP5, LAPTM5, LAYN, LBHD2, LCA5L, LCNL1, LCP2, LDB2, LDB3, LDLRAD1, LDLRAD4, LENEP, LGI2, LHFPL4, LHX6, LIMCH1, LIMD2, LINGO2, LIPC, LIPE, LIX1L, LMO2, LMOD1, LMOD2, LOX, LOXL2, LPAR5, LPAR6, LPL, LRFN2, LRFN5, LRG1, LRGUK, LRIT1, LRP12, LRP1B, LRP4, LRRC10, LRRC17, LRRC25, LRRC36, LRRC38, LRRC39, LRRC3B, LRRC4, LRRC43, LRRC49, LRRC55, LRRC66, LRRC75A, LRRC9, LRRK2, LRRN1, LRRN2, LRRN3, LRRN4CL, LRRTM1, LRRTM3, LRRTM4, LSP1, LTB, LTBP2, LUM, LUZP2, LY6G6D, LY6G6F, LY9, LY96, LYG2, LYL1, LYVE1, LYZ, MAB21L1, MACROH2A2, MADCAM1, MAF, MAGEL2, MALRD1, MAMDC2, MAMSTR, MAP1A, MAP1B, MAP3K20, MAP3K7CL, MAP4K1, MAPK4, MAPK8IP2, MAPRE2, MARCHF3, MARCKS, MASP1, MATN2, MB, MBOAT2, MC4R, MC5R, MCHR1, MCTP1, MDGA1, MECOM, MEF2C, MEGF10, MEI4, MEIS2, MEOX2, MEPE, MESP2, MFAP4, MFNG, MGAT4C, MGP, MINDY4B, MIPOL1, MISP3, MKX, MLIP, MMD2, MMP1, MMP10, MMP12, MMP16, MMP19, MMP20, MMP24, MMRN1, MMRN2, MOB3C, MOCOS, MOCS1, MOG, MOGAT1, MORC1, MORN3, MOXD1, MPO, MPPED1, MPPED2, MRC1, MRC2, MRGPRX2, MRO, MS4A6A, MSC, MSR1, MSRB3, MST1R, MSTN, MT-CYB, MT-ND1, MTARC1, MTCL3, MTTP, MYBPC3, MYCT1, MYF6, MYH11, MYH2, MYH6, MYL10, MYL2, MYL4, MYL7, MYMX, MYO18B, MYO1F, MYO3A, MYO5B, MYOCD, MYOG, MYOM3, MYOZ2, MYOZ3, NAAA, NAALADL1, NALCN, NALF1, NAV3, NBEA, NCALD, NCAN, NCKAP1L, NCKAP5, NCOA7, NCR3, NDN, NDNF, NDST3, NEFH, NEMP2, NEO1, NFATC4, NFIA, NFIB, NFIX, NGFR, NHERF4, NHLRC1, NIBAN1, NIPAL4, NKAIN2, NKAIN3, NKG7, NKX2-5, NKX3-1, NLRC3, NLRC4, NLRP10, NLRP5, NMRK2, NMUR1, NMUR2, NNMT, NOS3, NOTCH2, NOVA1, NOX4, NPAP1, NPFFR2, NPHP3, NPHS1, NPL, NPNT, NPPA, NPW, NPY1R, NPY5R, NR1H4, NR1I3, NR2F1, NR3C1, NR5A1, NR5A2, NRAP, NRG1, NRG3, NRL, NRN1, NRROS, NRXN1, NRXN2, NRXN3, NSG2, NT5M, NTMT2, NTNG2, NTRK2, NTS, NUGGC, NWD2, NXPE4, NXPH2, NXPH4, OAF, OC90, OCM2, ODAD2, ODAM, OGN, OLFM2, OLFM3, OLFM4, OLFML2A, OMD, OOEP, OPRK1, OPTC, OR10W1, OR2B11, OR52E2, ORM1, OSBPL1A, OSTN, OTOP1, OTOP2, OXER1, P2RX3, P2RX7, P2RY1, P4HA3, PABPC3, PABPC4L, PACRG, PAH, PALD1, PALM3, PALMD, PAPOLB, PAPPA2, PAQR5, PAQR7, PAQR9, PARP3, PAX7, PBX1, PBX3, PCBP3, PCDH10, PCDH12, PCDH18, PCDH20, PCDH7, PCDH8, PCDH9, PCDHB4, PCOLCE, PCOLCE2, PCP4L1, PCTP, PDC, PDE11A, PDE1A, PDE3A, PDE3B, PDE4B, PDE5A, PDE6A, PDE7B, PDGFC, PDGFRA, PDGFRB, PDZRN3, PELI2, PENK, PEX5L, PF4, PGAP4, PGLYRP2, PGM5, PGR, PHLDB2, PHYHIP, PI16, PIANP, PID1, PIEZO2, PIK3CG, PIK3R3, PILRA, PITX2, PKD2, PKIA, PLA1A, PLA2G12B, PLA2G1B, PLA2G2A, PLA2G5, PLA2R1, PLAAT1, PLAGL1, PLCB1, PLCD4, PLCL1, PLD1, PLD5, PLEK, PLEKHA2, PLEKHA4, PLEKHG1, PLEKHG7, PLEKHH2, PLEKHS1, PLG, PLIN5, PLN, PLPP3, PLPP4, PLPPR2, PLPPR5, PLTP, PLVAP, PLXDC1, PLXDC2, PM20D1, PMP2, PMP22, PNPLA1, POMC, PON1, PON3, POPDC1, POPDC2, POPDC3, POSTN, POU3F2, POU5F2, PP2D1, PPARGC1A, PPBP, PPFIA2, PPIC, PPP1R42, PPP2R2B, PRAM1, PRAMEF20, PRDM1, PRDM13, PRDM5, PRDM7, PRELP, PREX2, PRF1, PRG2, PRICKLE1, PRKACB, PRKCQ, PRKD1, PRKG1, PRL, PRLR, PROC, PROP1, PRR16, PRR20G, PRRT2, PRSS35, PRTFDC1, PSD, PSKH2, PTGDR2, PTGER1, PTGER3, PTGFR, PTGIR, PTGS1, PTH2R, PTHLH, PTN, PTP4A3, PTPRCAP, PTPRD, PTPRG, PTPRO, PTPRQ, PTX3, PVALB, PXDNL, PYDC5, PYHIN1, QPRT, RAB27B, RAB30, RAB32, RAB38, RAB3C, RAB42, RAB7B, RADIL, RAG2, RALYL, RAMP2, RAMP3, RANBP3L, RAPGEF4, RARB, RARRES2, RASGRP4, RASL10B, RASSF5, RAVER2, RAX, RBFOX1, RBM20, RBM46, RBMS3, RBP4, RBP5, RCAN1, RD3, REC114, REEP1, REG3G, REM1, REN, RERG, RFTN2, RGCC, RGR, RGS1, RGS17, RGS4, RGS5, RGS7BP, RHBDL3, RHOBTB1, RHOBTB3, RHOJ, RHOQ, RIBC2, RIMBP2, RIMS2, RIPK3, RIPPLY2, RIPPLY3, RIT2, RNASE10, RND2, RNF112, RNF113B, RNF144B, RNF150, RNF17, RNF180, RNF227, ROBO1, ROBO3, ROBO4, ROPN1L, ROR2, RORB, RORC, ROS1, RPP25, RPRM, RRAGD, RRH, RSPH1, RSPO2, RTL1, RUBCNL, RUNX1T1, RUNX2, RXFP2, RXRG, S100A12, S100A4, S100A8, S100A9, SACK1C, SALL1, SALL2, SARDH, SAXO5, SBSPON, SCAMP5, SCARA5, SCN11A, SCN3A, SCN7A, SCN8A, SCRG1, SCT, SCUBE1, SCUBE2, SDC2, SEC16B, SEL1L2, SEL1L3, SELE, SELENBP1, SELENOP, SELL, SELP, SEMA3E, SEMA3G, SEMA5B, SEPTIN1, SEPTIN14, SEPTIN5, SERPINA1, SERPINA10, SERPINA6, SERPINB2, SERPINB5, SERPIND1, SERPINF1, SESN3, SETBP1, SEZ6L, SFRP2, SFRP5, SFTA2, SFTPA2, SGCB, SGCD, SGCE, SGCG, SGCZ, SGIP1, SGTB, SH2D3C, SH2D6, SH3GL3, SHC4, SHISA3, SHOX2, SIAE, SIDT1, SIGLEC15, SLA, SLAMF1, SLAMF9, SLC10A2, SLC12A1, SLC13A5, SLC14A1, SLC14A2, SLC15A2, SLC15A5, SLC16A10, SLC16A12, SLC16A14, SLC16A7, SLC16A9, SLC24A2, SLC24A3, SLC24A5, SLC25A12, SLC25A21, SLC26A5, SLC26A7, SLC26A9, SLC27A2, SLC27A6, SLC28A3, SLC2A2, SLC2A6, SLC30A10, SLC30A8, SLC35F4, SLC35G2, SLC38A4, SLC39A5, SLC41A1, SLC44A1, SLC44A4, SLC45A1, SLC46A2, SLC4A8, SLC5A12, SLC5A7, SLC5A9, SLC6A19, SLC6A20, SLC7A14, SLC8A1, SLC8A3, SLC9A9, SLC9B1, SLCO1C1, SLCO3A1, SLCO5A1, SLFNL1, SLIT2, SLITRK3, SLITRK6, SLN, SLURP2, SMAD3, SMAD9, SMCO3, SMIM10L1, SMIM24, SMIM5, SMLR1, SMTNL1, SMYD1, SNAP25, SNAP91, SNAPIN, SNCAIP, SNPH, SNTG1, SNTG2, SNX20, SOBP, SORBS1, SORBS2, SORCS3, SORL1, SOX10, SOX18, SOX5, SOX7, SP140, SPACA1, SPAG16, SPAG17, SPAG6, SPARCL1, SPATA31E1, SPATA6, SPATA6L, SPATS1, SPATS2, SPEG, SPESP1, SPHKAP, SPI1, SPINK1, SPINK4, SPN, SPOCD1, SPOCK3, SPON1, SPP1, SPRR4, SPX, SRGAP3, SRGN, SRL, SSBP2, SSC5D, SSPN, ST3GAL2, ST6GAL2, ST6GALNAC1, ST6GALNAC5, ST8SIA1, ST8SIA2, ST8SIA3, ST8SIA5, STAB1, STAB2, STAC, STARD9, STC1, STEAP3, STING1, STK32A, STK36, STMN2, STRA8, STRADB, STRIT1, STXBP5L, STYXL2, SULT1C2, SULT4A1, SUSD2, SV2A, SVEP1, SYCP1, SYCP2, SYCP2L, SYNDIG1, SYNPO2, SYNPR, SYT1, SYT11, SYT4, SYTL2, TAC1, TACR1, TAFA2, TAGLN3, TAL1, TAPBPL, TAS2R1, TBATA, TBC1D19, TBKBP1, TBX18, TBX4, TBX5, TBXAS1, TCEA3, TCERG1L, TCF15, TCF23, TCHHL1, TDO2, TDRD1, TDRD6, TEC, TECRL, TEKT2, TEKT3, TENM3, TERB2, TESPA1, TEX12, TEX26, TF, TFEC, TFPI, TFPI2, TG, TGFB3, TGFBI, TGFBR2, TGM7, THBS2, THBS3, THBS4, THRA, THSD7A, THUMPD2, THY1, TIE1, TLCD5, TLE7, TLL1, TLR4, TM4SF1, TM4SF18, TM4SF20, TM6SF1, TM6SF2, TMCO5A, TMEFF1, TMEM100, TMEM119, TMEM132E, TMEM150C, TMEM176B, TMEM179, TMEM200C, TMEM204, TMEM212, TMEM215, TMEM229A, TMEM229B, TMEM244, TMEM25, TMEM252, TMEM263, TMEM273, TMEM59L, TMEM61, TMEM64, TMEM74, TMEM82, TMIGD3, TMOD2, TMPRSS11D, TNFRSF10D, TNFRSF18, TNFSF10, TNFSF11, TNFSF15, TNFSF4, TNIK, TNN, TNNC1, TNNI3K, TNNT3, TP53I11, TPBGL, TPD52L1, TPH1, TPH2, TPMT, TPO, TRDN, TRHR, TRIM46, TRIM54, TRIM63, TRIM9, TRIQK, TRPC1, TRPC4, TRPC6, TRPM8, TRPS1, TSBP1, TSHB, TSHR, TSHZ2, TSHZ3, TSLP, TSPAN1, TSPAN10, TSPAN11, TSPAN2, TSPAN33, TSPAN8, TSPOAP1, TTC12, TTC16, TTC21A, TTC39C, TTC6, TTL, TTLL11, TTLL7, TTN, TTR, TUBB8, TUBG2, TWIST1, TWIST2, TXLNB, TXNDC2, UBE2U, UBTFL1, UBXN10, UCHL1, UGT3A2, UNC13C, UNC45B, UNC5C, UNC5CL, UNC79, UNC80, USP2, VCAM1, VCAN, VEGFC, VEPH1, VSIG8, VSTM2A, VSTM4, VWA5A, VWA7, VWF, VXN, WDR17, WDR86, WFDC1, WFIKKN2, WNT2, WNT2B, WNT5B, WSCD2, XCL1, XCR1, XIRP2, XKR6, XKR9, YJEFN3, ZBBX, ZBTB16, ZBTB20, ZC2HC1B, ZC3H12D, ZCCHC24, ZCWPW2, ZDHHC11, ZEB1, ZEB2, ZIC5, ZKSCAN7, ZMAT4, ZNF214, ZNF365, ZNF366, ZNF396, ZNF423, ZNF467, ZNF514, ZNF521, ZNF536, ZNF546, ZNF584, ZNF619, ZNF648, ZNF804A, ZNF827, ZPLD1
